Paper: PMC8773408
Gene lists read by software from the paper's tables and supplementary files (Rummagene). Names were converted to human gene symbols, whatever the organism studied; row order is not kept.

Column: antioxidants-11-00142.nxml--Gene_Name_and
Genes (13): BAX BCL2 BDNF CAT GDNF GPX1 GPX7 NGF NTRK1 NTRK3 RET SOD1 SOD2
